Paper: PMC9304603
Gene lists read by software from the paper's tables and supplementary files (Rummagene). Names were converted to human gene symbols, whatever the organism studied; row order is not kept.

Column: mmc2.xlsx-Table_S1-Unnamed_8
Genes (281): TIMM8B, PTMA, SLC35B1, CCNB1, CAP1, IFIT2, TNFRSF13B, PKMYT1, KIFC1, ADGRG3, HDAC3, LDHA, IFI35, SIGLEC1, GBP1, ACAD9, DCPS, FBXO42, RPS6KA1, CIMAP1B, IRF7, BATF2, ARHGAP27, HP, GSK3B, NTNG2, RSAD2, PPP6R3, MAP2K2, ARG1, FEZ2, TC2N, SIDT2, CREBRF, ITFG2, LY6E, RUFY1, RHOT2, CD248, EGLN1, ZFAND2A, OAS1, HMGB1, MRPS11, EPSTI1, LAP3, TMEM158, EIF2AK2, GPAA1, DDX5, RAP1B, SRP72, SUPT5H, RPL34, HNRNPH1, PARL, HMGCR, OGA, HBG2, TLE5, TNFRSF17, SSBP2, EXOC3L1, CNIH1, CHIT1, MATR3, MCM3AP, NPIPA7, TYMS, CWC25, USP18, HELZ2, HERC5, DVL1, ASB8, OARD1, EEF1D, MPG, APPL2, APOL1, PSMC6, AGRN, SMARCA2, NMRK1, IFI44, IFI6, TTC39C, DNAJB6, SH2D3C, PACSIN2, TRAFD1, HNRNPH3, TNFSF10, KLRC1, POLG, XAF1, OAS3, SLC35D2, SMAD4, TYROBP, SDHD, ASCC2, SLU7, BTBD6, INPPL1, SERF1B, UBE2C, SRI, PARP14, THEMIS2, HGS, C3AR1, ANAPC4, JCHAIN, TRIM22, LAMP3, CPPED1, APC, UGP2, HSPA8, CD177, SLC39A3, LTF, CD63, IFI44L, IFI27, NAA60, ETV7, PPP1R12A, RPL21, IRAG2, KCTD2, RRM2, CD55, MKI67, MSRB1, NIBAN3, MIS18BP1, WBP1, OLFM4, CDC20, ESYT2, CSNK1E, RPL9, GRAMD4, PGM2, RAB1A, KPNB1, U2AF1L4, OAS2, LCN2, CRISP3, MDM2, SUPT20H, YWHAB, NUP54, ZNF544, PEX19, SLC26A6, ITLN1, FAM107B, PLSCR1, SDCBP, CHURC1, PKN2, CLEC12B, PLK1, TFCP2, TNNT1, KRT1, MVD, MX2, MTA1, CRLF3, FOLR3, PEX16, MRPS28, CA1, ARL6IP5, CYRIB, DHFR2, SERPING1, TIMM17A, TK1, TAP2, VNN2, IFIT3, FAM110A, IL32, TNFAIP6, BPI, PCID2, ANKRD22, ADM, SLC15A3, DENND2B, EHBP1L1, N4BP2L2, CEP78, KIF19, AQP3, OR2W3, IFIT1, SLC25A39, CMPK2, SPPL3, STARD3, TMEM175, CEBPZ, PSMG1, KIR3DL1, FRYL, NOMO3, GPN3, TTLL3, COL6A1, ATP6V0E2, SAMD9L, MOV10, TLR2, NR3C1, SP100, IGLL5, TNFRSF18, TNK2, SELL, HNRNPA2B1, RIOK2, EEF1A1, QTMAN, STAT2, MYBL2, QKI, LYZ, ZDHHC19, EHD1, ISG15, STAT1, ZBP1, ECHDC1, HPS1, FCER1A, MS4A6A, ATXN2L, RPS24, CASP1, SNRPA1, CD46, BAIAP2, SPATS2L, ZRANB2, SIN3A, DMXL2, AP4B1, RPL31, CHD4, OASL, IGFLR1, DDX60L, CCL4L2, OSBPL5, CHMP3, MEF2D, PCMTD2, COX4I1, AMDHD2, HDAC5, MX1, BCAS2, MRFAP1, MMP8, ARPC2, PDCD2, RIT1, LTO1, RBM39, CHI3L1, DDX24, TMT1A, GRINA, C2orf42

Column: mmc2.xlsx-Table_S3-Unnamed_3
Genes (385): SUN2, SPOUT1, SCFD1, OSBP2, ACAP3, NLRC5, LILRB1, ATXN1, MAP2K7, ZNF552, DDX21, ERF, PHLPP1, FES, TMEM127, TMEM141, CTDSP2, MED13L, SUZ12, MAST3, NEK3, PLA2G4A, ARRB2, SAFB2, PPP1R35, PRMT1, BTG3, GIMAP2, ZNF79, DENND3, PYCR2, COX18, PPP1R9B, TTC3, GRB10, STAT1, RABL6, CEACAM3, CPNE5, IDE, CARD8, AGAP4, FCRL6, NMRK1, HEXD, MED24, NOP58, ETS1, PLA2G15, RAB3GAP2, MAP3K10, ABCF3, PPP2R2A, TANGO6, HSPA9, STAMBP, DHX34, CD84, NSUN7, CPLANE1, KANSL1, SCML4, ROGDI, KIF22, ADCK5, HLA-F, NAA38, JMJD8, FAAH, ALDH16A1, ZC3H8, ACTR6, RNF213, SLC50A1, PCCA, RBBP6, KMT2B, PSME4, PRDM1, FNDC3B, ABCC3, TMPO, DTNBP1, CARD16, ADGRL1, CD72, RAPGEF6, TRIM65, WDR7, MX1, XPNPEP3, VGLL4, PTGES3, WDR12, PGGHG, TBC1D2, METTL6, PRAG1, AP3S2, STX18, USP37, MYOF, NR2C1, TXNDC9, TRNT1, NSFL1C, KAT5, PTRH1, PPFIA1, FECH, ATXN7L2, LSS, WLS, MYNN, UBA7, LRRC45, URB2, DAPK1, KATNIP, RALBP1, PAPOLG, CLTB, ADGRE2, EIF2AK4, DLG4, SELENOF, CEACAM21, MARK2, AP5S1, COL18A1, SARS1, ICE2, NSD1, IGF2R, POFUT2, PRKDC, TSC1, STAT2, CD5, ARHGAP27, OBSCN, MTHFD1, MRPS12, NR3C1, SF3B3, KANK3, ARHGAP15, RPGRIP1, YLPM1, COQ5, ERAP2, SREK1, FNDC3A, RBP7, WARS1, RCN3, RUBCN, ADGRE3, ENGASE, RASA4, MRPL22, ADGRG1, C4BPA, GRAP2, RGS6, DVL1, RASA3, KLRB1, CORO7, NSMAF, CHFR, PON2, PPP1R3B, MADD, SNUPN, ZFAT, CD86, NUP54, TOR1AIP1, ZSWIM8, USP34, MARS1, TNFRSF14, EIF3D, NIPSNAP2, CYBC1, GOLGA3, BTN3A2, DRAM2, CD163, PKD1, TNFAIP8, IGHMBP2, SLC30A7, SCAPER, AKAP13, IL16, NVL, YWHAE, SULT1A1, ASCC3, BST1, UBE2J2, TSC2, KLHDC4, ARPC1B, INTS8, LMBR1L, RHOT2, MNDA, AKAP7, PCNX3, E2F4, THOC6, TBC1D10B, HDAC5, ZFP36L2, DCAF11, ZNF701, STK10, TLR2, WDFY3, UNC13D, MED16, ADAP1, ATXN2L, TUT7, ALG8, BRF1, MYL5, GLB1, SEC31B, TSPO, CCDC91, ABCA7, MORN1, RAPGEF2, ZFAND1, MBOAT7, CDAN1, PER1, GFM1, ECPAS, BRD1, NKTR, ADCY7, CLCN7, SRRM2, RICTOR, TRIM38, FCGRT, MRPS28, ASXL1, TMEM69, CNN2, FAM193A, GTF2H4, MRPS11, NCOR2, NT5C3A, TMX3, CSF3R, DPYD, MYPOP, POU6F1, SP140, ADHFE1, DCAF1, SRGAP2, B4GALT4, FBXO31, SYNE1, LILRA2, HTATIP2, IDH2, PIK3CD, SRFBP1, SELENOT, RRP12, CMC1, ARAP2, ZNF431, URB1, SHMT1, SIRPB1, SLC19A1, DNAJC7, INO80E, POMZP3, PRMT9, ZBTB17, CTDSP1, GOLGA4, IL15RA, WDFY4, CNTRL, AP2M1, AP1B1, CCDC12, SLC35A1, PDCD5, LTBP3, GBP2, TARBP1, HIF1A, CPSF7, EEFSEC, RPS5, TRAPPC5, GYS1, SAMD4B, MPPE1, TFIP11, CEP350, ZNF3, SLC18B1, ALKBH1, FAM168B, GPR132, MFSD12, MON2, PHC3, RPLP1, NCOA4, SBF2, RPS13, BMF, CYTH3, DDX60, FMNL3, ORC3, SMURF1, CEP78, CBFB, HLA-DQA1, USF1, NBPF12, BLMH, CAMK2D, TIGAR, INPP5D, ACTR3B, CDC16, CARNS1, TSPOAP1, CHCHD10, TDG, SULF2, MCMBP, KLHL22, KCNJ2, UGGT1, HARS2, PLEKHA1, RTEL1, MXRA7, CD3D, NEIL1, NRF1, SUMF1, BACC1, PDK1, CLK2, ST3GAL6, STING1, CUL9, PRKCD, PDLIM7, MCOLN2, ARHGEF12, ICAM3, CHD8, PRPF8, ACSL5, KLHL17, DYM, IFI44, ZNF786, POLE4, PWWP2B, CD8A, ZNF316, CARD11, LMO7, PRKAR1B

Column: mmc2.xlsx-Table_S8-Supplementary_Table_8_Conversion_analysis_grouped_by_median_of_hub_genes_of_IFN_signaling_module
Genes (23): OAS1, XAF1, IFI35, EIF2AK2, PARP14, STAT2, OAS2, SERPING1, ZCCHC2, AGRN, LAMP3, PLSCR1, HELZ2, STAT1, IFI6, CMPK2, ZBP1, EPSTI1, PML, TRIM22, IFI44L, SPATS2L, OAS3
